Source: Rummagene, which extracts columns of genes from supplementary tables. Genes are given as human symbols even where the study used another organism, and not in the table's order.

Genes (18): CKMT2, DMD, IGF1, IGFBP5, KCNN3, LPL, MSTN, MUSK, MYF5, MYH4, MYOD1, MYOG, NEB, NES, TBP, TNNI1, TRIM63, UCP2
Column: JCSM-12-2122-s002.docx-0-Human_ortholog; JCSM-12-2122-s002.docx-0-Name
Caption: expression, used as internal standard. The list of primer sequences is available in Table **S1**  Table S1. Sequences of the primers used for RT‐qPCR analysis  Click here for additional data file

Paper: PMC8718044
